Paper: PMC11405284 (part 2 of 2)
Source: Rummagene, which extracts columns of genes from supplementary tables. Genes are given as human symbols even where the study used another organism, and not in the table's order.

Column: 41388_2024_3125_MOESM2_ESM.xlsx-Fig_S6B_center-KDM4A_target_genes_that_are_in_common_with_SD-70_regulated_genes_in_H446_tumors_HUGO_symbols
Genes (356): VWCE KIF21B NCOA1 PRRT1 ARHGEF3 ZNF20 MTCP1 ABHD1 USP20 KCNH1 SH2B1 CPM LGALS7B DYNC2LI1 GALNT18 DAB2 TMEM80 RBFOX3 DDX60L ANGPTL6 PIGP DISP3 LIMA1 SAXO2 RNF217 BRSK1 RLN1 HAPLN2 C8orf48 KANK4 SYCP2 CCDC122 MSTO1 PLPPR5 PSMG4 SPON2 BOLA3 H4C11 PLOD2 KCNS3 STXBP6 GNG11 EMX1 ZNF141 TUBA3C VPS36 YBX2 RPS10-NUDT3 TSC2 GPR12 PCDHGA11 EIF1AY STK25 KRT15 ETFB CTNNA2 HIF3A FSTL1 LEPR ALG10B MFAP3L SP8 ZHX3 CDH15 SNX32 ARHGAP15 DKK3 TMEM120B SPOCK3 QTGAL BCL2L12 RRP1 RGPD8 SH3YL1 RPS27L ELFN1 TAS1R1 VASH1 HBM VPS8 RECQL4 LOX MROH1 NHLRC3 HOMER3 SLC22A4 CDKN1A ZNG1E SOX2 MLXIP NPTX2 CDH5 PDZD8 IQSEC3 EPHB6 MAD1L1 SPHK1 DHRS2 CD101 ADCK2 CDH23 POU4F1 ZNF44 KRT5 GSDMD SEZ6L CLDND2 SNORC FBXL18 STON2 INTS11 CDH20 OBSCN AMT CHODL TLX2 SLITRK3 TRIB2 CCK CDK5RAP3 CCDC32 ELN ARHGDIG GLB1L SNCAIP AP3B2 PFKM MVD ZNF264 KANK1 HIPK2 PC PARD3B F3 EFNA4 ROBO3 TSPAN5 KLHDC4 ELMOD1 POLR2J3 ST8SIA2 CAMK4 CHAC1 NUDT18 ARRDC1 UROS EIF4E1B DRC8 TCF25 ZNF596 PLK2 NICN1 LRFN5 OAS3 FREM1 TMEFF2 GABRB1 APOL4 DMXL2 INSM2 IFT80 SHISA2 PTGER3 SERINC5 SCG2 RHPN1 SUGCT CCDC174 CDH22 MUSTN1 IDNK ASXL3 EPHA6 ERMARD NKTR PIANP BACH2 UBASH3B LAMC3 NEIL1 CMPK2 PPP1R16B IRGQ GPR85 NIPAL1 SULT1A3 BLNK ACBD7 BMP6 LEKR1 HAPLN1 THBS4 CDK5R2 UBE2E2 IGFBP5 CNNM2 OSBPL3 CLSTN2 SLCO4C1 ZNG1F SLC30A3 PTK2B SYPL2 SHANK2 PTX3 TMEM158 MELTF NRIP3 CSKMT TRPA1 HCAR2 MRRF MOXD1 ADAMTS15 DERL3 KCNA1 KCNA3 KBTBD11 EMILIN1 SMG5 MORN2 SOCS1 SMYD5 H4C12 TMEM163 ACOT11 TRIM16 L3HYPDH S100A4 MCUB RXRA FN1 FUCA1 HS3ST1 PARL ID4 CEMIP HTT MAP3K7CL EPHB2 ARL10 PDIA5 DDX51 ZNF70 SLN PLAGL1 SNAPC5 IGFBP7 PPDPFL VCY1B DNAJC17 CHN2 APCDD1 MID1 KIF5A LRRC17 CPA4 TATDN3 FAM156B MGAT2 FOXRED2 NBPF15 CDH12 ZBTB7C FGF14 ILDR2 MCEMP1 ELAPOR1 PKP2 SERPINF1 IMMP2L BCL2L2 RGPD5 CACNA1E BOLA2 CATSPERQ AXDND1 JAZF1 CACNA1H TRIP10 ZNF337 HSPA6 HIVEP3 EPHA5 PDE8B SBF2 STK17A TESMIN RARRES1 GALK1 SLC25A27 DDC ANKRD36 CRIM1 BCL2L1 LIPG CRYM KALRN RAB6B RGS4 SLC25A48 EFHD1 GFAP HCRTR1 TMEM17 MMP16 GLI1 VCY INHBE CLPSL2 LZTR1 GTF3C1 RNF112 PDCD5 RGPD6 UBE2L6 ZNF234 ENDOV GNG10 ASS1 TMCC1 EXPH5 SORL1 HSPE1-MOB4 MMAA SGK1 CXCL14 IL23R REC8 CCDC66 FABP3 KIF6 MRAP2 TSPAN12 TESC GADD45A CRHR2 THBS3 NCAN CAV1 PLAU LPP SEMA4F COX17 EPHB1 GABRA5 HESX1 DPH1 KIAA1549L EFR3B RHBDD1 PET100 VPREB3 STK32A BOLA2B SLC37A2

Column: 41388_2024_3125_MOESM2_ESM.xlsx-Fig_S6B_right-KDM4A_target_genes_that_are_in_common_with_SD-70_regulated_genes_in_H510_tumors_HUGO_symbols
Genes (623): DBNDD2 CENPW PIH1D2 GPAT4 PDZD8 LRCH3 CAMTA1 TSLIG3C FBXO4 DLGAP4 ZBTB17 ASXL3 TMEM52 TOMM6 TPRKB TEX30 ZBED11 SMG5 VPREB3 NDUFAF6 OXCT1 NOL9 C22orf39 PTPRD MAP3K10 MIA3 SMYD5 ARRDC1 ADCK1 KNSTRN PPAN WDR53 CNTRL ACOT11 DPY19L2 DHRS12 AMT KANSL1 CIT MED21 SMYD3 ACTR5 MAP3K7 TMEM218 INPP1 RPS6KB2 ZNF140 ZZEF1 CCDC66 ZNF169 ATIC DHX57 RAB11FIP3 TMEM79 BMPER ROM1 SRSF11 ZNF862 CMTM7 ENDOV NPDC1 GTF3C1 PLXNA2 MORN2 PFAS POLR2J OGFR LSMEM2 ZC3H18 RLN2 SERF1B SEC11C IDH3B EXOSC3 CLCN7 ASXL1 PLEKHH2 IL6ST BANP GOLGA1 CAT GEMIN2 ZNF337 USP15 CCDC191 HDHD3 PPP1R3C VLDLR DZANK1 SCNN1B ECHDC2 ARL9 DEPDC7 QRICH1 CCNH CYP2R1 YBX2 ALOX5 KLC4 NPC1 FLCN RRP1 FSTL3 CDPF1 DXO SERF1A FHIP1B RAB39A MLH3 CDAN1 PNKD XPC TTC31 RIC3 PPARD BACH2 CGREF1 APTX INTS11 SUPT7L MCOLN2 BRSK1 SEC22A GGT7 MEGF11 KCNK17 GSTO2 EXOC3 FANCA NAT10 ENTPD6 ZNF773 CMTR1 H6PD HSPA6 CDH9 PACS2 NAXD PDPR RPL9 RNF112 WNK2 COX6A2 MRPL21 NDOR1 PPP1R26 SYCE2 DNAH14 FAM86B1 ENGASE CDHR1 SERP2 DLG2 TECPR1 NAA40 VRK3 CYP7B1 ESRP1 GMIP DNTTIP2 SETD6 ERMARD ZNF141 CHRNB4 NHLH1 VPS13B BORA THEM4 RGPD8 PMS1 CEP126 ZNF19 ZNF774 GALNT4 ZNF83 EIF2B4 ORC2 FOXRED1 GALNT18 TTLL4 RTEL1 CCDC146 IFT74 ZNF891 SHISA4 CD101 SLC12A9 GSDMD CAPG DYNLT2 ANAPC2 HAPLN4 ZNF57 PFDN6 TM2D1 CNTD1 ARK2C MECR NPHP3 FBXL6 MCF2L2 RPP40 LAMC3 AP3B2 EDRF1 VPS13C PASK PHF7 ATP13A2 USP8 C6orf136 REC8 RPS10-NUDT3 DYNC2LI1 PTS SFT2D1 DNAH2 ARAP3 APBB1 NKTR DMTN QTGAL DDC ESYT3 TMEM18 DNAJC17 STX12 PDLIM5 OVCA2 TCEA2 WDR73 RBM45 NOL11 TYMS NPHP1 DERL3 TUBGCP6 CEP72 PPM1F WDR46 ZNF695 FSIP2 MAGOH CEP83 CEP85 MROH1 ZNF823 POU2AF3 CRHR2 PPP1R3E ZNF18 MVD DENND3 ZNG1A EDF1 MAP3K8 USP20 NUP214 PPARGC1B HSP90AA1 SLC16A7 ANKRA2 HEPACAM2 ST3GAL6 NICN1 CEP162 ACSS2 CENPS-CORT CHRFAM7A VWA3B ZNF563 FAM81A LRSAM1 PDCD5 WWTR1 ZNG1B ZFYVE19 PPIE NCAPH2 SEC61B RWDD3 ADAM33 C1orf50 NEDD8 M6PR CTC1 DDRGK1 SYCP2 NDUFV1 TTC32 PRC1 PRELID2 PICK1 SNAPC5 UHRF2 HECW2 USP40 PPCDC PPFIA4 TRAF2 PSMG4 ZNF133 PELP1 HECTD4 IL17RC SLC25A37 SNED1 ITPA PRR29 HBE1 NDUFA3 RNASET2 SAAL1 SPTBN4 ZNF878 C5 C1orf35 AK8 PIGG WDR35 APBB3 CHD1L STEEP1 KDM3A SAMD12 CHD5 ZNF75A PDE3A DGKD MRPL2 DDX56 UROS PARL IFT172 ATP9B CHORDC1 NDEL1 IGFBP2 CYB5D1 ZFP69 LSM2 CRELD1 RANBP17 LGALS7B ZNF780B BDH1 COMTD1 CWC25 ZNF485 AP4B1 CAV2 FGF14 POLE2 POLB LZTR1 CLDN10 RPS27L WDR62 CLMN PMFBP1 SGCZ LMF2 DPCD NAE1 TEX22 FAM3B ACP2 PRPF31 MMAB GNG5 AS3MT SPPL2B FANCD2 SUGP1 COL1A1 GMFG FRG1 MICAL1 PGF KPTN MBD1 SLC25A27 GTF2A2 VPS8 HIF3A DMXL2 PPWD1 SSH2 ARHGAP33 SACS FAM53A CWC15 RABL2B GLI4 LMO1 LRRC34 RELT VPS4A COX17 THAP4 STK38 DDAH2 SAXO5 ATXN3 NRCAM NXF1 ENOSF1 BHMT PITPNM3 RNF212 ZP3 FREM1 RCE1 NOC4L THBS4 ZNF491 RPL23 RNF167 NDUFB2 ZNF44 VPS36 STX8 TBCD M1AP IGHMBP2 NMB ZNF284 PES1 HECTD3 DISP3 IFT80 RFXAP SOD1 CCDC122 NPRL2 ARHGDIG ZNF239 CAMTA2 UBAP2 RNF7 RAD52 ORMDL1 ZC3H8 ATRIP TBX20 WASHC2A PRPH GSTK1 CCDC77 GFUS ZNF334 TPD52L1 FBXW7 MAD1L1 ZNF487 APPL2 HSD11B1L DIMT1 FAR2 FAM47E-STBD1 TCF25 HDAC6 EVL SLC15A4 PWP1 ZNF621 RNF166 TAF1C BCL2L12 ZNF830 UBE3D FUZ SNORC LUC7L DDX51 HOMER3 ZNG1E LY6H TSC2 DNAJA1 TNFRSF10A RAMP2 WDR74 SLC25A45 CDK11A FAM149B1 MAU2 POMGNT1 RNPEP P2RX5 SP100 VCPKMT ZNG1F TRMT9B IQSEC3 MED30 ZNF529 ANKRD36C BOLA3 CCDC178 MTNR1A INPP5B KANK1 PRMT7 HAUS5 BUD23 H2AC20 PISD STK32A SFSWAP CERCAM ZNF692 UACA PET117 ITGB1BP1 CNOT10 U2AF1 TRIP10 NBEA SMYD2 TMEM214 NBPF15 MLXIP ZNF667 OGFOD2 LSS RBM39 VPS16 CXCL3 TCN2 DENND4B GMPR2 MAP3K7CL ARL6IP4 COQ4 TNFSF12-TNFSF13 CDK11B PPP1R12C SLC7A6OS ICA1 SUPV3L1 GGCT SLC44A5 APCDD1 ZNF879 SLFN13 TBC1D2B ARHGEF7 EIF2B5 KRT7 NR1H3 COMMD1 VPS29 HERC2 SCARB1 TMEM88 PDLIM1 NRBP2 SEMA3B NDUFB3 SH2B1 DGKH SENP5 ROBO3 CFDP1 RIPK3 GRK4 BRMS1 DOCK5 NAPEPLD LSM6 ZNF599 IRF2BP2 RMDN3 AK6 ZNF326 POLR2K ARHGEF4 DPH1 FLYWCH1 CCDC174 MSTO1 STARD9 CCDC142 RPL6 RIBC2 BRF1 PCBP4 CTDSP1 TRPM4 RPS14 TBL3 PSMA1 G0S2 DNAAF3 NUP93 PUM3 SYNE1 KATNIP ZNF354B SMDT1 ZFYVE28 KCTD19 PPFIBP2 EGFL7 GGA1 NHLRC3 RPS8 CPNE7 C14orf39 MRPL55 BMP1 MTHFSD PRKRIP1 PLEKHM1 ZMIZ2 DUS2 PAGE1 FAM156A PLD1 EIF3C SPACA9 UQCC4

Column: 41388_2024_3125_MOESM2_ESM.xlsx-Fig6D_left-Black_SD-70_up-regulated_genes_gene_symbols_in_H446_tumors; 41388_2024_3125_MOESM2_ESM.xlsx-Fig6D_right-Black_SD-70_up-regulated_genes_gene_symbols_in_H446_tumors
Genes (450): PLXDC1 CACNA1A VCY JAZF1 RBM5 NPTX2 ADRB1 METRN S100A11 SLC9A9 SEC61G KALRN TAC3 G6PC2 TRIM22 GNG10 SP110 BEND7 LIPG FSTL1 PJVK ZNF514 MT-ND4L SNCAIP FXYD3 LCAT PLEKHG5 HLA-DPA1 NEURL2 ANKMY1 MPPE1 MMP2 PLAGL1 NPPC BLK COL4A5 ADAT2 THBS4 GDPD5 PARP10 AIM2 RAD51B HTRA1 ZNF521 FAM227A ITM2B ZNF836 S100A3 RGS6 PHLDB2 NNMT MAGEA11 MKNK1 FBLN5 F8 FOSL1 KRT15 LGALS9 TAS1R1 GALNT18 TGFA CDH15 MIF4GD STKLD1 PHLDB1 GFAP DHRS4 DDB2 EFNA4 DCN REC8 IRAG2 CLCN5 EPB41L2 SEPTIN6 BTN3A3 BCLAF3 KLF2 ZBTB16 NRIP3 TCEAL6 VGF TMEM45A ACADVL DHRS2 BRME1 OSBPL3 EIF2AK3 PLAAT1 IFI44L ZMAT4 NFATC4 EMB AKAP7 CIB4 TRIP10 ELN STK17A CTAG1A NDUFC2-KCTD14 CPA4 TXNDC17 TSSK3 FCSK EFHD1 POU4F1 MSTO1 ATG16L1 MAP6D1 DKK3 CPSF4 TMEM176A PDIA5 NTS HOMER3 PKDCC FEZ1 RPA3 RPL36A-HNRNPH2 C2CD4C TKTL1 KLHL13 TMEM163 PLK2 NBEAL2 DDTL ARHGDIG PRSS16 CD52 ADHFE1 TCEAL7 ZC3H12A AOC1 TNNI1 TRAPPC14 IFI6 GPR12 LIMA1 PABIR3 CLPSL2 ACOT11 ARGLU1 PIGP CRHR2 BOLA3 SLCO4C1 SLC12A5 MMP28 SGSH HLA-DPB1 MRAP2 BLNK GNA15 RIMKLB PMP22 MT1X COX17 SREBF1 RAB12 HES1 TRIB2 CHRDL1 FMOD SYCP2 FREM1 STK32B EBF3 FAM133B PET100 H2AC4 LGALS3BP MAGEA9 IER3 NPY ATAD3C MCF2L PANO1 S100A4 POPDC2 IRF9 KANK1 PLXNB3 CARMIL1 IFI44 SSX2B C1RL CUEDC1 PPP1R14C MDN1 GNG11 ACCS C1R EPHB6 LYRM9 ERMARD NDUFAF8 INSM2 SFRP1 CDKN1A ASS1 H2AB2 NINL MUTYH FGFRL1 CCK MIGA2 NEFM OSBPL5 CRIM1 ARHGAP15 SLC46A3 KANK4 PNISR RAB40B SP8 NUDT18 SSX3 SIK1 CEMIP2 BCL3 PTPRE GSDMD ST8SIA2 CDH5 MMP17 FGFR3 COL27A1 SLC27A3 CCNB3 SSX2 CD101 SMIM19 CAV1 BGN CRYM APOL4 FAM111A MAT2A CNFN IFI16 XAGE3 NEIL1 S100A10 GALNT8 HFM1 NHLH2 EVA1A RPGR KCNE5 TEKT3 TMEM158 CPM NBPF9 GRM8 AMER2 ID3 EAF2 TRIM66 CASZ1 APOBEC3C HAPLN2 LUM ZNF224 IL33 FAM107A IDNK LRRC17 ITGA2B LGALS9B FAM9B CXCL14 COL4A6 MAGEA9B MOXD1 SOX2 ABHD11 TSHR IQSEC3 GADD45A POLR3GL ST20-MTHFS F3 DAPL1 GPR3 BST2 RALGPS1 STIMATE-MUSTN1 PLAU UQCC5 CAPRIN2 CEP41 TMEM176B ZNF391 KDR ODAD3 GOLGA8O DDX39B ADCYAP1 GRAMD1B HMOX1 FOSB ASAH2 MAP3K7CL ITGAM H2BC12L STK32A TMEM17 PLP1 LMO2 POU2AF1 CATSPERQ EPB41L4A RGPD6 MICOS10-NBL1 THSD7B ZNF44 DNAJC17 CFAP92 SCG2 PTBP2 IFIT1 HLA-DMB ACTL8 NKTR BEST3 APOM OLFM2 L3HYPDH TRIM45 CNTROB FXYD2 PIGBOS1 CAMKK1 MUC15 HLA-E GAGE2A ANG H4C12 ASGR1 NBPF12 CCL2 MELTF PC RARRES1 SIRAL2 PRICKLE4 SYCE3 ANKRD6 CHRNA1 PLAAT3 PDE6G CSKMT SUGCT MCEMP1 LZTR1 PLCXD3 WDR19 CT45A5 MAD1L1 SSX1 PPP1R17 RNF112 TMCO6 TRABD2A ATF6B KCNA1 IL32 PSMG4 KIF6 LGALS1 NOTCH2 BCL2L12 FOS IGFBP7 IMMP1L TNFRSF12A INPP5D SPHK1 PASD1 TMEM80 HEXD HENMT1 CARD10 AKR1C1 HDAC4 CTAG1B ARID3A RPS6KL1 OCIAD2 BBS1 NBPF11 CSRNP1 FKBP10 SGK1 PAGE2 MTCP1 ZIC2 MEF2B CEMIP TNFRSF10B HBM IFITM3 SLC13A4 ANGPTL7 FN1 MT-ATP8 RPS10-NUDT3 VSIG10 CACNA2D4 GOLGA8N ACSL6 LMNA ANXA2 SLC1A3 IFT80 DNAAF4 INTS6L TUBA3C AP1S3 CYP26B1 KIRREL3 PRKCH TSPAN12 TGFBR3L THRSP SULT1A3 SYPL2 S100A5 NPAS4 DMD ZCWPW1 ADAMTS15 COX16 RPS27L VCX2 SAG LIMCH1 TRAF3IP2 SPRY4 ATG16L2 PLK3 CHN2 EME2 MED23 PDPN ZGLP1 RFLNB APCDD1 ANXA1 SOX13

Column: 41388_2024_3125_MOESM2_ESM.xlsx-Fig6D_left-Unnamed_6
Genes (182): KCNA1 FMOD BEST3 MUC15 SYCP2 ADRB1 HENMT1 SYCE3 F3 H2BC12L HOMER3 NBEAL2 FCSK BCL3 MICOS10-NBL1 CDH5 VGF REC8 LZTR1 PANO1 CUEDC1 PJVK UQCC5 PMP22 FGFR3 ATAD3C NEIL1 FREM1 CAPRIN2 KIRREL3 SPRY4 PTBP2 RIMKLB L3HYPDH RGPD6 IRF9 FAM111A ATG16L2 LIPG CARMIL1 EME2 PRICKLE4 TRIM22 MSTO1 LGALS9 RAB40B CDH15 APCDD1 ZNF836 PLXNB3 SAG MAT2A TRAF3IP2 PLEKHG5 RPS27L MKNK1 ADAT2 CNTROB TMEM80 CRHR2 ZIC2 IGFBP7 EFNA4 MT-ATP8 KIF6 KCNE5 CAMKK1 BTN3A3 WDR19 IFI44L BCLAF3 PTPRE COL27A1 ANKRD6 APOM PNISR IMMP1L RARRES1 TMEM158 CD52 IFITM3 PDPN TRIP10 NBPF9 ZNF514 GRAMD1B HDAC4 TRIM45 RNF112 CYP26B1 ARGLU1 TNNI1 IFT80 IQSEC3 CLPSL2 CATSPERQ MED23 MUTYH PPP1R14C CNFN BRME1 COX17 MPPE1 NTS G6PC2 POU4F1 ZGLP1 RPS6KL1 SUGCT PLXDC1 IFI44 NPY MMP2 POU2AF1 LRRC17 SOX2 ITGA2B DDX39B LCAT ZNF44 NPAS4 ATF6B NFATC4 FKBP10 GDPD5 TRAPPC14 ITGAM COX16 TRABD2A STK17A SP8 PIGBOS1 BOLA3 NBPF12 LGALS3BP RPS10-NUDT3 RBM5 NPTX2 ACSL6 NEFM SIRAL2 EVA1A INSM2 HEXD STIMATE-MUSTN1 COL4A5 MIGA2 SMIM19 CACNA2D4 BBS1 GPR3 SPHK1 SLC27A3 NINL PKDCC TMEM176B OSBPL5 AKR1C1 ACADVL TRIM66 NBPF11 PLAAT3 CSKMT SREBF1 ZNF224 ERMARD MT-ND4L NKTR ACCS MDN1 PARP10 INTS6L CHRNA1 NNMT S100A3 ANKMY1 ADAMTS15 TSSK3 PLAGL1 FAM227A TMCO6 ACOT11

Column: 41388_2024_3125_MOESM2_ESM.xlsx-Fig6D_right-Unnamed_6
Genes (143): ABHD11 MT-ND4L MSTO1 RIMKLB RBM5 CPSF4 POU4F1 PHLDB1 MAP3K7CL THBS4 MUTYH NBPF12 PRICKLE4 ZNF44 FCSK HEXD RAB12 REC8 RNF112 TRAPPC14 RALGPS1 TXNDC17 NBEAL2 ZNF514 ARID3A IRF9 PHLDB2 BRME1 ZCWPW1 NKTR MAT2A FKBP10 GALNT18 SSX1 KANK1 ATF6B TRIP10 MT-ATP8 POLR3GL GDPD5 CNTROB COL4A5 CD101 INTS6L ARHGDIG PLXDC1 WDR19 CASZ1 SYCP2 COX17 PJVK TMEM176A HOMER3 FAM227A MCF2L GSDMD ZGLP1 MIGA2 DAPL1 PLP1 NDUFAF8 L3HYPDH VCX2 PNISR STK32A TRIM66 ZNF836 ATAD3C MAD1L1 CAPRIN2 BBS1 MDN1 ZC3H12A RPS27L FXYD2 ATG16L2 ACCS CATSPERQ GOLGA8N BST2 ZNF224 MED23 PANO1 MPPE1 CARD10 PARP10 MT1X IQSEC3 OLFM2 LZTR1 ADAT2 TMCO6 H2BC12L DDTL KIRREL3 LGALS9 BOLA3 NBPF11 OSBPL5 SGSH SIRAL2 HES1 DDB2 NEIL1 FXYD3 PKDCC STIMATE-MUSTN1 FOSB MKNK1 CRHR2 IFITM3 ERMARD CACNA1A LYRM9 ACOT11 NINL MUC15 ATG16L1 LCAT ANKMY1 ITGA2B PSMG4 ARGLU1 BCL2L12 SPRY4 BCLAF3 FREM1 IFT80 NEURL2 RPL36A-HNRNPH2 ACADVL TEKT3 PLEKHG5 EME2 PLXNB3 MTCP1 NBPF9 SLC27A3 DNAJC17 SLC12A5 RPS6KL1 DDX39B ANKRD6

Column: 41388_2024_3125_MOESM2_ESM.xlsx-Fig_7_NOTCH_in_H510_tumors-Gene_name_HUGO_symbols
Genes (22): SPEN NUMB PSEN2 HES1 NCSTN JAG2 HDAC1 MYC DLL3 RING1 DTX1 DLL4 SNW1 LCK SRC CCND1 FBXW7 CIRSR NOTCH1 CUL1 HEY2 NCOR1
